Source: Rummagene, which extracts columns of genes from supplementary tables. Genes are given as human symbols even where the study used another organism, and not in the table's order.

Genes (20): TGFB1 FBN1 COL5A1 ITGAV COL5A2 COL4A1 ITGB1 TIMP2 FN1 SERPINE1 TGFB2 SPARC CD44 ITGA5 COL6A1 MMP2 ELN TAGLN COL1A1 ALB
Column: 41598_2025_Article_87314.nxml-Table_2-MCC

Genes (20): ITGB1 COL5A1 COL4A1 COL5A2 COL1A1 TLR4 CD44 ITGA5 MMP2 ITGAV AGT ALB FBN1 TGFB1 COL4A2 CAV1 SERPINE1 FN1 COL6A1 TGFB2
Column: 41598_2025_Article_87314.nxml-Table_2-MNC

Genes (20): TGFB2 CD44 COL6A1 MMP2 SERPINE1 SPARC AGT TGFB1 ITGB1 COL5A2 COL4A1 COL4A2 FN1 CAV1 ALB COL5A1 ITGAV TLR4 COL1A1 ITGA5
Column: 41598_2025_Article_87314.nxml-Table_2-Degree

Genes (20): CAV1 COL4A2 COL5A2 SERPINE1 ITGAV TGFB1 COL5A1 MMP2 ALB TGFB2 COL6A1 TIMP2 FN1 AGT CD44 COL1A1 ITGB1 ELN ITGA5 COL4A1
Column: 41598_2025_Article_87314.nxml-Table_2-EPC

Genes (20): COL1A1 SQSTM1 TLR4 TGFB1 SLC16A3 ITGB1 G6PD CD44 ALB SPARC PLAUR TSPO FGF10 CAV1 GNG12 FN1 KRT19 TLN1 AGT APOB
Column: 41598_2025_Article_87314.nxml-Table_2-BottleNeck

Genes (20): IL15 AGT CD44 SERPINE1 COL1A1 TLR4 NRP1 HBEGF MMP2 TGFB1 LRP1 APOB FGF10 CD274 ELN FN1 ALB EDN1 SPARC ITGB1
Column: 41598_2025_Article_87314.nxml-Table_2-EcCentricity

Genes (20): SPARC SERPINE1 ELN FGF10 CD44 AGT FN1 COL6A1 CAV1 TGFB2 COL1A1 COL4A1 APOB ITGA5 TLR4 MMP2 ALB ITGB1 TGFB1 EDN1
Column: 41598_2025_Article_87314.nxml-Table_2-Closeness; 41598_2025_Article_87314.nxml-Table_2-Radiality

Genes (20): ITGB1 SQSTM1 COL1A1 CAV1 SPARC TLR4 TLN1 APOB G6PD FGF10 AGT GNG12 MATN2 EXT1 TGFB1 ALB SERPINE1 FN1 CD44 IRF1
Column: 41598_2025_Article_87314.nxml-Table_2-Betweenness

Genes (20): CAV1 GNG12 APOB AGT FN1 SPARC COL1A1 TGFB1 ALB FGF10 CD44 EXT1 MMP2 ITGB1 SQSTM1 SERPINE1 IRF1 TLR4 ITGA5 TLN1
Column: 41598_2025_Article_87314.nxml-Table_2-Stress

Paper: PMC11754635
